Paper: PMC9441064
Gene lists read by software from the paper's tables and supplementary files (Rummagene). Names were converted to human gene symbols, whatever the organism studied; row order is not kept.

Column: 12905_2022_Article_1942.nxml--GENE
Caption: USA. GAPDH was selected as endogenous reference. The used primers were listed below (Table **1**)  Primer listISCUMSMO1GCH1EEFSECSPP1RHOGLSP1TCN2GAPDH
Genes (9): GAPDH, LSP1, ISCU, RHOG, SPP1, MSMO1, TCN2, EEFSEC, GCH1
